Paper: PMC12599367
Gene lists read by software from the paper's tables and supplementary files (Rummagene). Names were converted to human gene symbols, whatever the organism studied; row order is not kept.

Column: KMAB_A_2583770_SM5224.docx-2-Protein_Name
Genes (11): AKR1C1, ERBB2, ZSCAN18, MIEF1, CAMSAP1, GARNL3, ERBB4, NPR1, AKR1B10, EGFR, IFIH1
